Source: Rummagene, which extracts columns of genes from supplementary tables. Genes are given as human symbols even where the study used another organism, and not in the table's order.

Genes (839): A1CF, ABCF1, ACIN1, ACO1, ACTN1, ACTN4, ADAR, ADARB1, ADARB2, AEN, AGO1, AGO2, AGO3, AKAP1, AKAP17A, AKAP8L, ALDH18A1, ALDH6A1, ALG13, ALKBH8, ANKRD17, ANXA11, ANXA2, ANXA7, APEH, APEX1, API5, APOBEC3H, APTX, AQR, ARHGEF1, ASCC1, ASCC3, ASS1, ATP5F1C, ATXN2, ATXN2L, BCLAF1, BICC1, BMS1, BOLL, BRIX1, BUD13, BUD23, BZW1, BZW2, C19orf47, C1orf52, C2orf15, C4BPA, CALR, CANX, CAPRIN1, CASC3, CAST, CCAR1, CCAR2, CCDC137, CCDC47, CCDC59, CCDC9, CCT3, CCT4, CDC5L, CDK11B, CDK13, CDKN2A, CEBPZ, CELF1, CELF2, CELF3, CELF4, CELF5, CELF6, CFAP65, CHD2, CHD3, CHERP, CHTOP, CISD2, CLASRP, CLK3, CLTC, CMSS1, CNBP, CNOT1, CNOT4, COL14A1, CORO1A, CPEB1, CPEB2, CPEB3, CPEB4, CPNE3, CPSF7, CRNKL1, CSDE1, CSTF1, CSTF2, CSTF3, CTNNA1, CWC15, DAP3, DARS1, DAZAP1, DAZL, DCAF13, DCD, DDX1, DDX10, DDX17, DDX18, DDX21, DDX27, DDX31, DDX39B, DDX3X, DDX41, DDX42, DDX43, DDX46, DDX47, DDX49, DDX5, DDX50, DDX51, DDX52, DDX54, DDX55, DDX6, DEK, DGKQ, DHX15, DHX16, DHX29, DHX30, DHX33, DHX34, DHX36, DHX38, DHX57, DHX8, DHX9, DIAPH1, DIDO1, DIS3, DKC1, DMGDH, DNAJC17, DNAJC2, DNAJC21, DNM1, DPPA5, DROSHA, DSP, DUS3L, DUSP11, DUT, DYNC1H1, DYNC1LI1, DZIP3, EBNA1BP2, EEF2, EFTUD2, EIF1, EIF1AX, EIF2D, EIF2S2, EIF3A, EIF3B, EIF3D, EIF3E, EIF3H, EIF3L, EIF4A1, EIF4A2, EIF4B, EIF4E, EIF4E2, EIF4ENIF1, EIF4G1, EIF4G3, EIF4H, EIF5, EIF5A, EIF5A2, EIF5B, ELAC2, ELAPOR1, ELAVL1, ELAVL2, ELAVL4, EMG1, ENO1, ENOX1, ENOX2, EPPK1, ERAL1, ERI3, ESF1, ESRP1, ESRP2, ETF1, EWSR1, EXOSC1, EXOSC10, EXOSC2, EXOSC9, EZR, FAM120A, FAM133B, FAM32A, FAM50A, FARSB, FASN, FASTKD1, FASTKD3, FASTKD4, FBRSL1, FCF1, FIP1L1, FKBP4, FLNA, FLNB, FMR1, FNDC3A, FNDC3B, FRG1, FSAF1, FSCN1, FTSJ3, FUBP1, FUBP3, FUS, FXR1, FXR2, FYTTD1, G3BP1, G3BP2, GANAB, GAPDH, GAR1, GCN1, GEMIN5, GIGYF2, GLRX3, GNL2, GNL3, GNL3L, GOLGB1, GPATCH4, GPATCH8, GRN, GTF2E2, GTF2F1, GTPBP1, GTPBP10, HADHB, HDAC2, HDGF, HDLBP, HEATR1, HEATR6, HELZ, HELZ2, HERC5, HK2, HLTF, HMGB1, HMGB2, HNRNPA1, HNRNPA2B1, HNRNPA3, HNRNPAB, HNRNPC, HNRNPD, HNRNPH1, HNRNPH3, HNRNPK, HNRNPL, HNRNPLL, HNRNPM, HNRNPR, HNRNPU, HNRNPUL1, HSD17B10, HSP90AB1, HSP90B1, HSPA8, HSPA9, HSPD1, HSPG2, HUWE1, IFI16, IGF2BP1, IGF2BP3, ILF2, ILF3, IMMT, IMP4, IPO5, KHDRBS1, KHDRBS2, KHDRBS3, KHSRP, KIF1C, KIN, KMT2C, KPNB1, KRT18, KTN1, KXD1, KYAT3, L1TD1, L3MBTL3, LARP1, LARP1B, LARP4, LARP4B, LARP6, LARP7, LAS1L, LBR, LEMD3, LGALS3, LIN28B, LRP1, LRPPRC, LSM1, LSM14A, LSM5, LTA4H, LUC7L2, LYAR, MACF1, MAGOH, MAK16, MAP4, MARF1, MARK2, MATR3, MAZ, MBNL1, MBNL2, MBNL3, MCM3AP, MDN1, MECP2, MEPCE, MEX3A, MFAP1, MKRN1, MKRN2, MOV10, MOV10L1, MPHOSPH10, MRPL1, MRPL13, MRPL14, MRPL15, MRPL19, MRPL21, MRPL27, MRPL28, MRPL3, MRPL37, MRPL39, MRPL45, MRPL54, MRPL9, MRPS11, MRPS12, MRPS15, MRPS18C, MRPS23, MRPS27, MRPS30, MRPS31, MRPS35, MRPS5, MRPS9, MSI1, MSI2, MTDH, MTIF2, MTO1, MTPAP, MTREX, MYBBP1A, MYEF2, MYH9, MYO18A, MYO5A, NAA15, NAF1, NAP1L1, NAP1L4, NASP, NAT10, NBPF10, NCBP1, NCBP2, NCOA5, NDUFV3, NELFE, NFX1, NHP2, NKAP, NLRP11, NMD3, NMT1, NOC2L, NOC3L, NOC4L, NOL6, NOL8, NOLC1, NOM1, NOMO1, NOMO2, NOMO3, NONO, NOP14, NOP16, NOP2, NOP53, NOP56, NOP9, NOSIP, NOVA1, NSUN2, NTPCR, NUCLEOLIN, NUFIP1, NUSAP1, NVL, NXF1, OLA1, OTUD4, P4HB, PA2G4, PABPC1, PABPC1L, PAN3, PARN, PARP1, PARP10, PARP12, PARP14, PATL1, PCBP2, PCBP3, PCDH20, PCSK9, PDCD11, PDIA3, PDIA4, PES1, PHF5A, PHF6, PKM, PKN2, PLEC, PNISR, PNN, PNO1, PNPT1, POLR1E, POLR1F, POLR2A, POLR2B, POLR2G, POLRMT, POU5F1, PPARGC1A, PPARGC1B, PPHLN1, PPIB, PPIE, PPIG, PPIL4, PPP1R10, PPRC1, PRDX1, PRKDC, PRKRA, PRMT1, PRP4K, PRPF3, PRPF31, PRPF38A, PRPF38B, PRPF40A, PRPF6, PRR3, PRRC2A, PRRC2B, PRRC2C, PSIP1, PSMC1, PSPC1, PTBP1, PTBP2, PTBP3, PTCD2, PTCD3, PTPN1, PUF60, PUM1, PUM2, PUM3, PUS7, PWP1, PWP2, QKI, R3HDM1, R3HDM2, RACK1, RADX, RALY, RALYL, RAN, RARS2, RAVER2, RBBP6, RBFOX1, RBFOX2, RBM10, RBM11, RBM17, RBM19, RBM20, RBM22, RBM23, RBM24, RBM25, RBM26, RBM27, RBM28, RBM3, RBM33, RBM34, RBM39, RBM41, RBM43, RBM44, RBM45, RBM47, RBM5, RBM6, RBMS1, RBMS2, RBMS3, RBMX, RBMX2, RBPMS, RBPMS2, RC3H1, RC3H2, RCAN2, RCC2, RDM1, REXO4, RIMS1, RNF113B, RNPC3, RNPS1, RO60, ROCK2, RPF1, RPF2, RPGR, RPL10, RPL10A, RPL11, RPL12, RPL13A, RPL14, RPL18A, RPL19, RPL22L1, RPL3, RPL30, RPL36A, RPL4, RPL5, RPL6, RPL7A, RPL7L1, RPL8, RPP30, RPS12, RPS13, RPS19BP1, RPS21, RPS27, RPS27L, RPS3, RPS6, RPS7, RPSA, RRBP1, RRP1, RRP12, RRP15, RRP7A, RRP8, RSL1D1, RSRC2, RTCA, RTCB, RTF1, RTN4, RTRAF, SAFB, SAFB2, SAMD4A, SAMSN1, SARNP, SARS2, SART1, SART3, SBDS, SCAF11, SCAF4, SCAF8, SCG3, SDAD1, SEC23IP, SEC61A1, SEC63, SECISBP2, SECISBP2L, SERBP1, SETD1B, SF1, SF3A3, SF3B1, SF3B2, SF3B3, SF3B4, SFMBT2, SFSWAP, SLBP, SLC16A3, SLC25A11, SLC25A5, SLIRP, SLTM, SMC1A, SND1, SNRNP200, SNRNP40, SNRNP70, SNRPA, SNRPA1, SNRPB2, SNRPC, SNRPD1, SNRPE, SNRPG, SNRPN, SNU13, SNW1, SON, SORBS2, SPEN, SPOUT1, SPTAN1, SPTBN1, SRBD1, SRP68, SRP72, SRPK1, SRPK2, SRPRA, SRRM1, SRRM2, SRRT, SRSF1, SRSF11, SRSF5, SRSF6, SRSF9, SSB, SSR1, SSRP1, STAU2, STIP1, STRBP, STXBP1, SUCLG1, SUGP1, SUGP2, SUMO2, SUPT16H, SUPT5H, SUPT6H, SYNCRIP, SYNE1, SYNJ1, SYNJ2, TAF15, TAGLN2, TASOR, TBCA, TCEA1, TCERG1, TCF25, TCOF1, TCP1, TDRD10, TDRD3, TDRKH, TEP1, TEX10, TFAM, TFB1M, TFB2M, THUMPD2, TIA1, TIAL1, TMEM63A, TNPO1, TNRC6B, TNS1, TOE1, TOP1, TOP2A, TOP3B, TPD52L2, TPI1, TPR, TPT1, TRA2A, TRA2B, TRIM25, TRIM28, TRIM71, TRIP6, TRMT10A, TRMT10C, TRMT1L, TRMT2A, TRMT6, TRUB2, TSFM, TSLIG3A, TSNAX, TTC14, TUBB4A, TUT1, TUT4, TUT7, TXN, U2AF1L4, U2AF2, U2SURP, UBA1, UBAP2, UBE2D1, UBE2D2, UBE2D3, UBE2L3, UBE2O, UBTF, UCHL5, UHMK1, UNK, UPF1, UPF3B, URB1, URB2, USO1, USP10, USP36, UTP11, UTP14A, UTP15, UTP18, UTP20, UTP6, VCP, VIRMA, WBP11, WDR3, WDR33, WDR36, WDR43, WDR75, XPO1, XPO5, XRCC5, XRCC6, XRN1, XRN2, YARS1, YBX2, YBX3, YLPM1, YTHDC1, YTHDC2, YTHDF1, YTHDF2, YTHDF3, YWHAE, YWHAH, YWHAQ, YWHAZ, ZBTB11, ZC3H13, ZC3H14, ZC3H15, ZC3H18, ZC3H3, ZC3H4, ZC3H7A, ZC3H7B, ZCCHC17, ZCCHC7, ZCCHC8, ZCCHC9, ZFC3H1, ZFP36, ZFR, ZGPAT, ZMAT3, ZMAT5, ZNF106, ZNF207, ZNF326, ZNF346, ZNF622, ZNF638, ZNF74, ZNHIT6, ZRANB2, ZRSR2, ZYX
Column: krnb-15-01-1391436-s004.xlsx-Splice_Site-RBP
Caption: Supp_Tab2.xlsx

Genes (222): A1CF, ABT1, ACAA2, ACO1, ACTN1, ADARB1, ADARB2, AGO1, AGO2, AGO3, AHNAK, ALDH18A1, ALDH6A1, ALKBH8, AQR, ASCC3, ASS1, BCLAF1, BOLL, BYSL, C4BPA, CCT4, CDC40, CDC5L, CDK13, CDKN2A, CELF4, CFAP65, CHD2, CKAP4, CLTC, CNOT1, COL14A1, CRNKL1, CSNK1E, CSTF1, DARS1, DCAF13, DCN, DDX17, DDX3X, DDX43, DDX5, DHX15, DHX16, DHX34, DHX36, DHX38, DHX8, DHX9, DIDO1, DIS3, DMGDH, DSP, DYNC1H1, EEF1A1, EEF2, EFTUD2, EIF1AX, EIF3E, EIF4G1, ELAVL2, ENOX1, ENOX2, ESRP1, EZR, FAM120A, FAM120C, FARSB, FASN, FLNA, FLNB, FMC1-LUC7L2, FNDC3A, FXR1, FYTTD1, GAPDH, GCN1, GFM1, GOLGB1, GOT2, GRB2, GSPT1, GSPT2, GTPBP1, GTPBP4, HDAC2, HELZ2, HERC5, HK2, HSP90AA1, HSP90AB1, HSP90B1, HSPA5, HSPA8, HSPA9, HSPG2, IBA57, IGF2BP1, IGF2BP3, IPO5, IREB2, KHDRBS2, KMT2C, KRI1, KRR1, LARP1, LBR, LRP1, LSG1, MACF1, MARF1, MARK2, MCTS1, MDN1, MKI67, MOV10L1, MRPS9, MTCL1, MTDH, MTIF2, MTO1, MTREX, MYH9, MYO18A, MYO5A, NAP1L4, NLRP11, NMD3, NOMO1, NOP53, NOP56, NOP58, NSUN2, OLA1, PABPC4, PABPC4L, PARP12, PCBP1, PCBP3, PCDHGA9, PCSK9, PES1, PLEC, PNPT1, POLR2A, POLR2B, POLRMT, PPARGC1A, PPARGC1B, PRKDC, PRPF6, PRPF8, PTCD3, PTPN1, PURG, RALY, RALYL, RARS2, RBFOX1, RBM10, RBM22, RBM26, RBMS3, RC3H1, RCC2, RIMS1, RPL10, RPL11, RPS5, RPUSD4, RTCB, SAMSN1, SECISBP2L, SF3A1, SF3A3, SF3B1, SF3B3, SFMBT2, SFSWAP, SLC25A11, SMC1A, SMG1, SND1, SNRNP200, SNRPN, SORBS2, SPEN, SPTAN1, SPTBN1, SUCLG1, SUPT16H, SYNE1, SYNJ1, SYNJ2, TCF20, TDRKH, TEP1, TES, TNPO1, TOP2A, TOP3B, TPR, TUBB2B, TUBB4A, U2AF1, UNK, UPF1, UTP20, UTP25, VCP, WDR75, XIRP1, XRN1, XRN2, YBX2, YLPM1, YWHAZ, ZC3H12B, ZC3H12D, ZNF239, ZNF598
Column: krnb-15-01-1391436-s003.xlsx-Candidate_Drivers_-_RBP-ENSID
Caption: Supp_Tab3.xlsx

Genes (228): A1CF, ABT1, ACAA2, ACO1, ACTN1, ADARB1, ADARB2, AGO1, AGO2, AGO3, AHNAK, ALDH18A1, ALDH6A1, ALKBH8, AQR, ASCC3, ASS1, BCLAF1, BOLL, BYSL, C4BPA, CCT4, CDC40, CDC5L, CDK13, CDKN2A, CELF4, CFAP65, CHD2, CKAP4, CLTC, CNOT1, COL14A1, CRNKL1, CSNK1E, CSTF1, DARS1, DCAF13, DCN, DDX17, DDX3X, DDX43, DDX5, DDX52, DHX15, DHX16, DHX34, DHX36, DHX38, DHX8, DHX9, DIDO1, DIS3, DMGDH, DSP, DYNC1H1, EEF1A1, EEF2, EFTUD2, EIF1AX, EIF3E, EIF4G1, ELAVL2, ENOX1, ENOX2, EPPK1, ESRP1, EZR, FAM120A, FAM120C, FARSB, FASN, FLNA, FLNB, FNDC3A, FXR1, FYTTD1, GAPDH, GCN1, GFM1, GOLGB1, GOT2, GRB2, GSPT1, GSPT2, GTPBP1, GTPBP4, HDAC2, HELZ2, HERC5, HK2, HSP90AA1, HSP90AB1, HSP90B1, HSPA5, HSPA8, HSPA9, HSPG2, IBA57, IGF2BP1, IGF2BP3, IPO5, IREB2, KHDRBS2, KMT2C, KRI1, KRR1, LARP1, LBR, LENG9, LRP1, LSG1, LUC7L2, MACF1, MARF1, MARK2, MCTS1, MDN1, MKI67, MOV10L1, MRPS9, MTCL1, MTDH, MTIF2, MTO1, MTREX, MYH9, MYO18A, MYO5A, NAP1L4, NBPF10, NLRP11, NMD3, NOMO1, NOP53, NOP56, NOP58, NSUN2, OLA1, PABPC4, PABPC4L, PARP12, PCBP1, PCBP3, PCDH20, PCDHGA9, PCSK9, PES1, PLEC, PNPT1, POLR2A, POLR2B, POLRMT, PPARGC1A, PPARGC1B, PRKDC, PRPF6, PRPF8, PRRC2B, PTCD3, PTPN1, PURG, RALY, RALYL, RARS2, RBFOX1, RBM10, RBM22, RBM26, RBMS3, RC3H1, RCC2, RIMS1, RPL10, RPL11, RPS5, RPUSD4, RTCB, SAMSN1, SECISBP2L, SF3A1, SF3A3, SF3B1, SF3B3, SFMBT2, SFSWAP, SLC25A11, SMC1A, SMG1, SND1, SNRNP200, SNRPN, SORBS2, SPEN, SPTAN1, SPTBN1, SUCLG1, SUPT16H, SYNE1, SYNJ1, SYNJ2, TCF20, TDRKH, TEP1, TES, TNPO1, TOP2A, TOP3B, TPR, TUBB2B, TUBB4A, U2AF1, UNK, UPF1, UTP20, UTP25, VCP, WDR75, XIRP1, XRN1, XRN2, YBX2, YLPM1, YWHAZ, ZC3H12B, ZC3H12D, ZNF239, ZNF598
Column: krnb-15-01-1391436-s003.xlsx-Candidate_Drivers_-_RBP-Gene
Caption: Supp_Tab3.xlsx

Genes (201): A1CF, ABT1, ACO1, ACTN1, ADARB1, ADARB2, AGO1, AGO2, AGO3, AHNAK, ALDH6A1, AQR, ASCC3, ASS1, BCLAF1, BOLL, BYSL, C4BPA, CCT4, CDC40, CDC5L, CDK13, CDKN2A, CELF4, CFAP65, CHD2, CKAP4, CLTC, CNOT1, COL14A1, CRNKL1, CSNK1E, CSTF1, DARS1, DCAF13, DCN, DDX17, DDX3X, DDX43, DDX5, DDX52, DHX15, DHX16, DHX34, DHX36, DHX38, DHX8, DHX9, DIDO1, DIS3, DMGDH, DSP, DYNC1H1, EEF1A1, EEF2, EFTUD2, EIF1AX, ELAVL2, ENOX1, ENOX2, EPPK1, ESRP1, EZR, FAM120A, FAM120C, FARSB, FASN, FLNA, FLNB, FNDC3A, FXR1, FYTTD1, GAPDH, GCN1, GFM1, GOLGB1, GOT2, GRB2, GSPT1, GTPBP4, HDAC2, HELZ2, HERC5, HK2, HSP90AA1, HSP90AB1, HSPA5, HSPA8, HSPG2, IBA57, IGF2BP1, IPO5, IREB2, KHDRBS2, KMT2C, KRR1, LARP1, LBR, LENG9, LRP1, LUC7L2, MACF1, MARF1, MARK2, MDN1, MKI67, MOV10L1, MTCL1, MTDH, MTREX, MYH9, MYO18A, MYO5A, NBPF10, NLRP11, NMD3, NOMO1, NOP53, NOP56, NOP58, NSUN2, PABPC4, PABPC4L, PARP12, PCBP1, PCBP3, PCDH20, PCSK9, PES1, PLEC, PNPT1, POLR2A, POLR2B, POLRMT, PPARGC1A, PPARGC1B, PRKDC, PRPF6, PRPF8, PRRC2B, PTPN1, PURG, RALY, RALYL, RARS2, RBFOX1, RBM10, RBM22, RBM26, RC3H1, RCC2, RIMS1, RPL11, RPUSD4, RTCB, SAMSN1, SECISBP2L, SF3A1, SF3A3, SF3B1, SF3B3, SFMBT2, SFSWAP, SLC25A11, SMC1A, SMG1, SND1, SNRNP200, SNRPN, SORBS2, SPEN, SPTAN1, SPTBN1, SUCLG1, SYNE1, SYNJ1, SYNJ2, TCF20, TDRKH, TEP1, TES, TNPO1, TOP2A, TPR, TUBB4A, U2AF1, UNK, UPF1, UTP20, UTP25, VCP, WDR75, XIRP1, XRN1, XRN2, YBX2, YLPM1, ZC3H12B, ZC3H12D, ZNF239, ZNF598
Column: krnb-15-01-1391436-s002.xlsx-RNA-levels-CandidateDrivers-RBP-RBP
Caption: Supp_Tab4.xlsx

Genes (1323): A1CF, AATF, ABCF1, ABT1, ACAA2, ACIN1, ACO1, ACTN1, ACTN4, ADAR, ADARB1, ADARB2, ADD1, ADK, AEN, AGO1, AGO2, AGO3, AHNAK, AKAP1, AKAP17A, AKAP8, AKAP8L, ALDH18A1, ALDH6A1, ALDOA, ALG13, ALKBH5, ALKBH8, ALYREF, ANKHD1, ANKRD17, ANP32A, ANP32B, ANXA11, ANXA2, ANXA7, APEH, APEX1, API5, APOBEC3B, APOBEC3C, APOBEC3F, APOBEC3H, APTX, AQR, ARCN1, ARF1, ARHGEF1, ARL6IP4, ASCC1, ASCC3, ASS1, ATP5F1A, ATP5F1C, ATP5MF-PTCD1, ATXN2, ATXN2L, BAG4, BCCIP, BCLAF1, BICC1, BMS1, BOLL, BOP1, BRIX1, BST2, BTF3, BUD13, BUD23, BYSL, BZW1, BZW2, C11orf68, C12orf43, C14orf93, C19orf47, C1orf35, C1orf52, C2orf15, C4BPA, CACTIN, CALR, CANX, CAPRIN1, CARHSP1, CASC3, CAST, CAVIN1, CCAR1, CCAR2, CCDC124, CCDC137, CCDC47, CCDC59, CCDC86, CCDC9, CCDC9B, CCT3, CCT4, CCT6A, CDC40, CDC42EP4, CDC5L, CDK11B, CDK13, CDKN2A, CEBPZ, CELF1, CELF2, CELF3, CELF4, CELF5, CELF6, CFAP20, CFAP65, CGGBP1, CHCHD1, CHD2, CHD3, CHERP, CHLSN, CHTOP, CIRBP, CISD2, CKAP4, CLASRP, CLK3, CLNS1A, CLTC, CMSS1, CNBP, CNN3, CNOT1, CNOT4, COA6, COL14A1, CORO1A, CPEB1, CPEB2, CPEB3, CPEB4, CPNE3, CPSF4, CPSF4L, CPSF6, CPSF7, CRKL, CRNKL1, CS, CSDC2, CSDE1, CSNK1E, CSRP1, CSTB, CSTF1, CSTF2, CSTF2T, CSTF3, CTNNA1, CWC15, DAP3, DARS1, DAZ1, DAZ2, DAZ3, DAZ4, DAZAP1, DAZL, DBR1, DCAF13, DCD, DCN, DDX1, DDX10, DDX17, DDX18, DDX21, DDX23, DDX24, DDX27, DDX28, DDX31, DDX39A, DDX39B, DDX3X, DDX41, DDX42, DDX43, DDX46, DDX47, DDX49, DDX5, DDX50, DDX51, DDX52, DDX53, DDX54, DDX55, DDX56, DDX6, DEK, DGKQ, DHX15, DHX16, DHX29, DHX30, DHX33, DHX34, DHX36, DHX38, DHX57, DHX8, DHX9, DIAPH1, DIDO1, DIMT1, DIS3, DKC1, DMGDH, DNAJC17, DNAJC2, DNAJC21, DNAJC8, DNM1, DNTTIP2, DPPA5, DROSHA, DSP, DUS3L, DUSP11, DUSP14, DUT, DYNC1H1, DYNC1LI1, DZIP3, EBNA1BP2, EDF1, EED, EEF1A1, EEF1G, EEF2, EFTUD2, EIF1, EIF1AX, EIF1B, EIF2AK2, EIF2D, EIF2S1, EIF2S2, EIF3A, EIF3B, EIF3C, EIF3CL, EIF3D, EIF3E, EIF3G, EIF3H, EIF3L, EIF4A1, EIF4A2, EIF4A3, EIF4B, EIF4E, EIF4E2, EIF4ENIF1, EIF4G1, EIF4G2, EIF4G3, EIF4H, EIF5, EIF5A, EIF5A2, EIF5B, ELAC2, ELAPOR1, ELAVL1, ELAVL2, ELAVL3, ELAVL4, EMG1, ENO1, ENOX1, ENOX2, EPPK1, ERAL1, ERH, ERI3, ESF1, ESRP1, ESRP2, ETF1, EWSR1, EXOSC1, EXOSC10, EXOSC2, EXOSC4, EXOSC6, EXOSC9, EZR, FAM120A, FAM120C, FAM133B, FAM32A, FAM50A, FARSA, FARSB, FASN, FASTKD1, FASTKD2, FASTKD3, FASTKD4, FASTKD5, FAU, FBL, FBLL1, FBRSL1, FCF1, FDPS, FIP1L1, FKBP3, FKBP4, FLNA, FLNB, FLYWCH2, FMC1-LUC7L2, FMR1, FNDC3A, FNDC3B, FRG1, FSAF1, FSCN1, FTSJ3, FUBP1, FUBP3, FUS, FXR1, FXR2, FYTTD1, G3BP1, G3BP2, GANAB, GAPDH, GAR1, GCN1, GDI2, GEMIN5, GFM1, GIGYF2, GLRX3, GNL2, GNL3, GNL3L, GOLGB1, GOT2, GPATCH4, GPATCH8, GPX4, GRB2, GRN, GRSF1, GRWD1, GSPT1, GSPT2, GTF2E2, GTF2F1, GTF3A, GTPBP1, GTPBP10, GTPBP4, H1-0, H1-10, H1-2, H1-3, H1-4, H1-5, H4C15, H4C8, HADHB, HARS2, HDAC2, HDGF, HDLBP, HEATR1, HEATR6, HELZ, HELZ2, HERC5, HEXIM1, HK2, HLA-A, HLTF, HMCES, HMGB1, HMGB2, HMGB3, HMGN2, HMGN5, HNRNPA0, HNRNPA1, HNRNPA1L2, HNRNPA2B1, HNRNPA3, HNRNPAB, HNRNPC, HNRNPCL1, HNRNPD, HNRNPDL, HNRNPF, HNRNPH1, HNRNPH2, HNRNPH3, HNRNPK, HNRNPL, HNRNPLL, HNRNPM, HNRNPR, HNRNPU, HNRNPUL1, HNRNPUL2, HOXB6, HSD17B10, HSP90AA1, HSP90AB1, HSP90B1, HSPA1A, HSPA1B, HSPA5, HSPA8, HSPA9, HSPB1, HSPD1, HSPE1, HSPG2, HTATSF1, HUWE1, IBA57, IFI16, IFIT2, IFIT5, IGF2BP1, IGF2BP2, IGF2BP3, ILF2, ILF3, IMMT, IMP3, IMP4, IPO5, IREB2, ISG20L2, ISY1, ISY1-RAB43, JUN, KCTD12, KHDRBS1, KHDRBS2, KHDRBS3, KHSRP, KIF1C, KIN, KMT2C, KNOP1, KPNA2, KPNB1, KRI1, KRR1, KRT18, KTN1, KXD1, KYAT3, L1TD1, L3MBTL3, LARP1, LARP1B, LARP4, LARP4B, LARP6, LARP7, LAS1L, LBR, LEMD3, LENG9, LGALS1, LGALS3, LIN28A, LIN28B, LLPH, LRP1, LRPPRC, LRRC47, LRRC59, LSG1, LSM1, LSM10, LSM11, LSM14A, LSM14B, LSM2, LSM3, LSM4, LSM5, LSM6, LSM7, LTA4H, LUC7L, LUC7L2, LUC7L3, LYAR, MACF1, MAGOH, MAK16, MAP3K20, MAP4, MAPRE1, MARF1, MARK2, MATR3, MAZ, MBNL1, MBNL2, MBNL3, MCAT, MCM3AP, MCTS1, MDH2, MDN1, MECP2, MEPCE, METAP2, METTL16, MEX3A, MEX3B, MEX3C, MEX3D, MFAP1, MKI67, MKRN1, MKRN2, MKRN3, MOV10, MOV10L1, MPHOSPH10, MRM1, MRM3, MRPL1, MRPL10, MRPL11, MRPL13, MRPL14, MRPL15, MRPL19, MRPL2, MRPL20, MRPL21, MRPL22, MRPL27, MRPL28, MRPL3, MRPL32, MRPL37, MRPL39, MRPL4, MRPL40, MRPL41, MRPL42, MRPL43, MRPL44, MRPL45, MRPL54, MRPL9, MRPS11, MRPS12, MRPS14, MRPS15, MRPS18C, MRPS21, MRPS23, MRPS24, MRPS26, MRPS27, MRPS28, MRPS30, MRPS31, MRPS35, MRPS5, MRPS7, MRPS9, MRTO4, MSI1, MSI2, MTCL1, MTDH, MTERF1, MTHFSD, MTIF2, MTO1, MTPAP, MTREX, MYBBP1A, MYEF2, MYH9, MYO18A, MYO5A, NAA15, NAA38, NACA2, NAF1, NAP1L1, NAP1L4, NASP, NAT10, NBPF10, NCBP1, NCBP2, NCBP2L, NCBP3, NCOA5, NDUFV3, NELFE, NFX1, NGDN, NGRN, NHP2, NIFK, NIP7, NKAP, NKRF, NLRP11, NMD3, NME1, NMT1, NOA1, NOC2L, NOC3L, NOC4L, NOL10, NOL11, NOL12, NOL6, NOL7, NOL8, NOLC1, NOM1, NOMO1, NOMO2, NOMO3, NONO, NOP14, NOP16, NOP2, NOP53, NOP56, NOP58, NOP9, NOSIP, NOVA1, NOVA2, NPM1, NPM3, NQO1, NSA2, NSRP1, NSUN2, NSUN5, NSUN6, NTPCR, NUCKS1, NUCLEOLIN, NUDT16L1, NUDT21, NUFIP1, NUFIP2, NUP42, NUSAP1, NVL, NXF1, OASL, OLA1, OTUD4, P4HB, PA2G4, PABPC1, PABPC1L, PABPC1L2A, PABPC1L2B, PABPC3, PABPC4, PABPC4L, PABPC5, PABPN1, PABPN1L, PAK1IP1, PAN3, PARN, PARP1, PARP10, PARP12, PARP14, PATL1, PCBP1, PCBP2, PCBP3, PCBP4, PCDH20, PCDHGA9, PCSK9, PDAP1, PDCD11, PDIA3, PDIA4, PDIA6, PEBP1, PEF1, PEG10, PELP1, PES1, PFN1, PHF5A, PHF6, PIN4, PKM, PKN2, PLEC, PNISR, PNN, PNO1, PNPT1, POLDIP3, POLR1E, POLR1F, POLR1G, POLR2A, POLR2B, POLR2G, POLRMT, POP1, POP7, POU5F1, PPAN, PPAN-P2RY11, PPARGC1A, PPARGC1B, PPHLN1, PPIA, PPIB, PPIE, PPIG, PPIL4, PPP1CC, PPP1R10, PPRC1, PQBP1, PRDX1, PRKDC, PRKRA, PRMT1, PRP4K, PRPF3, PRPF31, PRPF38A, PRPF38B, PRPF40A, PRPF6, PRPF8, PRR3, PRRC2A, PRRC2B, PRRC2C, PSIP1, PSMC1, PSMD4, PSPC1, PTBP1, PTBP2, PTBP3, PTCD1, PTCD2, PTCD3, PTPN1, PTRH1, PUF60, PUM1, PUM2, PUM3, PURA, PURB, PURG, PUS1, PUS7, PWP1, PWP2, PYM1, QKI, R3HDM1, R3HDM2, RACK1, RADX, RALY, RALYL, RAMAC, RAN, RARS2, RAVER1, RAVER2, RBBP6, RBFOX1, RBFOX2, RBFOX3, RBM10, RBM11, RBM12, RBM12B, RBM14, RBM15, RBM15B, RBM17, RBM18, RBM19, RBM20, RBM22, RBM23, RBM24, RBM25, RBM26, RBM27, RBM28, RBM3, RBM33, RBM34, RBM38, RBM39, RBM4, RBM41, RBM42, RBM43, RBM44, RBM45, RBM46, RBM47, RBM4B, RBM5, RBM6, RBM7, RBM8A, RBMS1, RBMS2, RBMS3, RBMX, RBMX2, RBMXL1, RBMXL2, RBMXL3, RBMY1A1, RBMY1B, RBMY1D, RBMY1E, RBMY1F, RBMY1J, RBPMS, RBPMS2, RC3H1, RC3H2, RCAN2, RCC1L, RCC2, RDM1, RDX, REPIN1, REXO4, RIDA, RIMS1, RNF113A, RNF113B, RNPC3, RNPS1, RO60, ROCK2, RP9, RPF1, RPF2, RPGR, RPL10, RPL10A, RPL11, RPL12, RPL13, RPL13A, RPL14, RPL15, RPL17, RPL17-C18orf32, RPL18A, RPL19, RPL21, RPL22, RPL22L1, RPL23, RPL23A, RPL24, RPL26, RPL27, RPL27A, RPL28, RPL29, RPL3, RPL30, RPL31, RPL32, RPL35, RPL35A, RPL36, RPL36A, RPL37A, RPL4, RPL5, RPL6, RPL7, RPL7A, RPL7L1, RPL8, RPLP0, RPN1, RPP25, RPP25L, RPP30, RPS10, RPS11, RPS12, RPS13, RPS14, RPS15, RPS15A, RPS16, RPS17, RPS18, RPS19, RPS19BP1, RPS2, RPS20, RPS21, RPS23, RPS24, RPS25, RPS26, RPS27, RPS27A, RPS27L, RPS28, RPS3, RPS3A, RPS4X, RPS5, RPS6, RPS7, RPS8, RPS9, RPSA, RPUSD2, RPUSD3, RPUSD4, RRBP1, RRP1, RRP12, RRP15, RRP1B, RRP36, RRP7A, RRP8, RRP9, RRS1, RSL1D1, RSRC2, RTCA, RTCB, RTF1, RTN4, RTRAF, S100A16, S100A4, SAFB, SAFB2, SAMD14, SAMD4A, SAMD4B, SAMSN1, SAP18, SARNP, SARS2, SART1, SART3, SBDS, SCAF11, SCAF4, SCAF8, SCG3, SDAD1, SEC23IP, SEC61A1, SEC61B, SEC63, SECISBP2, SECISBP2L, SELENOH, SERBP1, SERPINH1, SETD1A, SETD1B, SF1, SF3A1, SF3A2, SF3A3, SF3B1, SF3B2, SF3B3, SF3B4, SF3B6, SFMBT2, SFN, SFPQ, SFSWAP, SLBP, SLC16A3, SLC25A11, SLC25A5, SLC35G6, SLC3A2, SLIRP, SLTM, SLX9, SMC1A, SMG1, SMNDC1, SND1, SNIP1, SNRNP200, SNRNP35, SNRNP40, SNRNP70, SNRPA, SNRPA1, SNRPB, SNRPB2, SNRPC, SNRPD1, SNRPD2, SNRPD3, SNRPE, SNRPF, SNRPG, SNRPN, SNTB2, SNU13, SNW1, SON, SORBS2, SPATS2, SPATS2L, SPEN, SPOUT1, SPTAN1, SPTBN1, SRBD1, SREK1, SRFBP1, SRP14, SRP19, SRP54, SRP68, SRP72, SRPK1, SRPK2, SRPRA, SRRM1, SRRM2, SRRT, SRSF1, SRSF10, SRSF11, SRSF12, SRSF2, SRSF3, SRSF4, SRSF5, SRSF6, SRSF7, SRSF8, SRSF9, SSB, SSBP1, SSR1, SSRP1, STAU1, STAU2, STIP1, STRAP, STRBP, STXBP1, SUB1, SUCLG1, SUGP1, SUGP2, SUMO1, SUMO2, SUPT16H, SUPT5H, SUPT6H, SUPV3L1, SURF2, SURF6, SYF2, SYNCRIP, SYNE1, SYNJ1, SYNJ2, TACO1, TAF15, TAGLN2, TARDBP, TASOR, TBCA, TBL2, TBL3, TCEA1, TCERG1, TCF20, TCF25, TCOF1, TCP1, TDRD10, TDRD3, TDRKH, TEFM, TENT4B, TENT5A, TEP1, TES, TEX10, TFAM, TFB1M, TFB2M, TFRC, THRAP3, THUMPD1, THUMPD2, THUMPD3, TIA1, TIAL1, TIPARP, TLR2, TMA16, TMEM63A, TMSB4X, TNPO1, TNRC6A, TNRC6B, TNRC6C, TNS1, TOE1, TOP1, TOP2A, TOP3B, TPD52L2, TPI1, TPR, TPT1, TRA2A, TRA2B, TRAP1, TRIM25, TRIM28, TRIM56, TRIM71, TRIP6, TRMT1, TRMT10A, TRMT10C, TRMT1L, TRMT2A, TRMT44, TRMT6, TRNAU1AP, TRUB2, TSFM, TSLIG3A, TSLIG3B, TSNAX, TSR1, TTC14, TUBB, TUBB2A, TUBB2B, TUBB4A, TUFM, TUT1, TUT4, TUT7, TWF2, TXN, U2AF1, U2AF1L4, U2AF2, U2SURP, UBA1, UBAP2, UBAP2L, UBC, UBE2D1, UBE2D2, UBE2D3, UBE2I, UBE2L3, UBE2N, UBE2O, UBFD1, UBTF, UCHL5, UHMK1, UNK, UPF1, UPF3B, URB1, URB2, USO1, USP10, USP36, UTP11, UTP14A, UTP14C, UTP15, UTP18, UTP20, UTP23, UTP25, UTP3, UTP4, UTP6, VCP, VIRMA, WBP11, WDR3, WDR33, WDR36, WDR43, WDR46, WDR6, WDR75, XIRP1, XPO1, XPO5, XRCC5, XRCC6, XRN1, XRN2, YARS1, YARS2, YBX1, YBX2, YBX3, YLPM1, YTHDC1, YTHDC2, YTHDF1, YTHDF2, YTHDF3, YWHAE, YWHAG, YWHAH, YWHAQ, YWHAZ, ZBTB11, ZC3H10, ZC3H11A, ZC3H12A, ZC3H12B, ZC3H12C, ZC3H12D, ZC3H13, ZC3H14, ZC3H15, ZC3H18, ZC3H3, ZC3H4, ZC3H6, ZC3H7A, ZC3H7B, ZC3H8, ZC3HAV1, ZC3HAV1L, ZCCHC17, ZCCHC24, ZCCHC3, ZCCHC7, ZCCHC8, ZCCHC9, ZCRB1, ZFC3H1, ZFP36, ZFP36L1, ZFP36L2, ZFR, ZFR2, ZGPAT, ZMAT3, ZMAT5, ZNF106, ZNF207, ZNF239, ZNF326, ZNF346, ZNF385A, ZNF579, ZNF593, ZNF598, ZNF622, ZNF638, ZNF74, ZNF768, ZNFX1, ZNHIT6, ZRANB2, ZRSR2, ZYX
Column: krnb-15-01-1391436-s005.xlsx-List-of-RBPs-HGNC_Gene_Symbol
Caption: Supp_Tab1.xlsx

Paper: PMC5786023 (part 3 of 4)
